Source: Rummagene, which extracts columns of genes from supplementary tables. Genes are given as human symbols even where the study used another organism, and not in the table's order.

Genes (11): DAPK1, DAPK2, DAPK3, DYRK1A, DYRK1B, HIPK1, HIPK2, HIPK3, IRAK1, NEK10, PIM1
Column: molecules-30-02914.nxml-Table_4-Kinase_Target

Paper: PMC12300041
